Paper: PMC10364396
Gene lists read by software from the paper's tables and supplementary files (Rummagene). Names were converted to human gene symbols, whatever the organism studied; row order is not kept.

Column: 12864_2023_Article_9414.pdf-5-host_gene
Genes (19): ANKRD12, EED, FAM13A, FHOD3, GFPT1, GRM8, GULP1, HHLA2, IGSF23, KCTD3, LARGE1, NUP160, PRDM2, SPATA6, STRADB, TCF12, TRPM6, XK, ZEB1

Column: 12864_2023_Article_9414.pdf-5-host_gene_1
Genes (17): ADGRA3, AP2B1, CWH43, DAG1, EP300, EXOC4, FNBP4, FRYL, GRIK1, KCTD3, KLRK1, LYRM7, PCCA, RALA, SKA3, TMEM237, XK
